Source: Rummagene, which extracts columns of genes from supplementary tables. Genes are given as human symbols even where the study used another organism, and not in the table's order.

Genes (523): AARS1 ABCC4 ABHD5 ABL2 ACACB ACIN1 ACTN4 ADORA3 AFF1 AFF2 AGAP1 AGPAT3 AGTRAP AHCTF1 AIMP1 AK3 AKAP13 ALDOA AMZ1 ANAPC13 ANKDD1A ANKRD27 ANXA6 ANXA7 AP5M1 APLP2 APOF ARF1 ARFGAP2 ARFGEF3 ARHGEF12 ARHGEF3 ARID1A ARID1B ARID3B ARID5A ARID5B ARL17A ARL8B ARNT ARPP19 ARRB1 ARSB ASF1B ASS1 ATG7 ATP5F1B ATP5PD ATP6V0A1 ATPSCKMT ATXN2L AVL9 BASP1 BBS1 BCAT1 BCL2 BCL2L11 BIVM BOP1 BPNT2 BRMS1 BSDC1 BTBD2 C1orf52 C3orf18 C8orf33 CA12 CAAP1 CAB39L CACFD1 CACHD1 CBS CCDC25 CCL7 CCM2L CCND3 CCNY CDC123 CDC42BPA CDC42SE2 CDK16 CDRT4 CDS1 CEBPG CELF2 CENPB CEP104 CFAP44 CFLAR CHCHD10 CHIC1 CHST6 CIAO1 CKB CLASP1 CLCN3 CLDN2 CLEC2D CLMP CLN6 CLN8 CLPB CMPK2 CMTM4 CNTN2 COL14A1 COL6A1 COPS3 CORO2B COX20 COX5A CRTC1 CRY1 CS CST9 CTSB CTTNBP2NL CUEDC2 CUL5 CYBRD1 CYP20A1 CYP26B1 DAAM2 DAP DAP3 DAPK1 DAZAP2 DBT DDX11 DDX20 DEAF1 DEDD DENND2C DERL1 DGKI DIABLO DKK2 DNAJA3 DNAJC11 DNAL1 DOCK4 DYRK1B EDC3 EIF4ENIF1 ELOVL5 EMILIN2 ENY2 EPB41L1 EPS15 ESD FADS1 FADS2 FAM110C FAM117B FAM43B FANCE FBL FBXO10 FBXO28 FCRL5 FEZ1 FLNA FMNL2 FMR1 FOXC1 FOXO3 GALNS GALNT1 GAS7 GBP2 GEMIN5 GEMIN8 GID8 GINS3 GLI3 GLIPR1 GMNN GNB2 GPC1 GPR107 GPX3 GTF3C1 GYS1 H2AZ2 H2BC18 H3-3B H3C15 HEG1 HFE HIPK2 HMGXB3 HNRNPA1 HNRNPH1 HNRNPH2 HNRNPL HRAS HRH1 HS1BP3 HS6ST1 HSD17B4 HSPA1B HSPD1 HTT IGDCC3 IGFBP5 IKBKG IL17RA IL27RA IL5RA INPPL1 IPO5 IRGQ ITM2C ITPR2 KCNG1 KCTD17 KCTD20 KDM5A KHDC4 KIAA0408 KIAA0513 KIAA1549 KIF1B KIF3B KLF3 KLF7 KLHDC3 KLHL42 KPNA1 LACC1 LARP4B LARS2 LBH LDHA LDHB LIMCH1 LIPA LMBR1 LMO4 LPIN2 LRRC47 LRRC8D LTB4R LUZP1 MAD2L2 MAFB MAN1C1 MAP3K13 MAP3K20 MAPKAPK2 MAVS MAZ MDC1 MDM2 MEA1 MEGF9 MEMO1 METAP2 MEX3A MGAT5B MIER1 MOB3C MPI MRPL14 MRPS25 MTHFD1 MTMR12 MYADM MYO1C MYOD1 NANS NDUFC2 NDUFS1 NEBL NELFB NEUROD2 NFATC1 NFIX NFKB1 NIT2 NME3 NOL9 NOP58 NPR3 NSMCE1 NSMF NSUN3 NT5DC3 NTN1 NUP160 NUP188 NUP85 OAS3 ONECUT2 OPRL1 ORAI2 OSTC P4HA3 PA2G4 PACS1 PAK4 PALM PAPPA PAQR5 PAQR7 PARD3B PARM1 PAX3 PCDH11X PCDH11Y PDLIM2 PDRG1 PDXP PELI2 PFAS PFKFB4 PFKL PGAM1 PGK1 PHAX PIAS4 PIN1 PISD PKD1 PLD1 PLEKHM2 PMS2 POLD1 POLE POLM POLR1F POLR2A POLR3H POTEG PPARGC1A PPCS PPIAL4G PPM1F PPP1R18 PPP1R3B PPP4R4 PRICKLE2 PRMT2IP PRPF8 PRR14L PSMA4 PSMB5 PSMC2 PSMC5 PSMD11 PSMD2 PTK7 PUM1 PUM2 PXDN RAB11FIP1 RAB1B RAB6A RACK1 RAD51D RAD52 RAN RAP2B RARS1 RBBP4 RBFOX2 RBM18 RBM23 RELA RIPOR3 RNASEH2C RNASEL RNF170 RNF26 RNF44 RPL27 RPL36AL RPL37 RPL41 RPP30 RPS2 RRM2B RTTN RUFY3 RUSC2 SACK1H SAP18 SARS2 SBNO1 SCAMP1 SCARB1 SCD5 SDK1 SEC23IP SEC61B SEL1L3 SELENON SEMA3G SEPTIN8 SERF2 SERTAD2 SGSM3 SH3BP5 SHC1 SIL1 SLC25A3 SLC26A2 SLC35B2 SLC39A10 SLC46A1 SLC48A1 SLC6A8 SLC7A5 SMAD2 SMARCD2 SMG5 SNTA1 SNTB2 SOBP SPECC1 SPOPL SPRYD7 SPTLC2 SRGAP1 STAR STARD13 STK4 SUPT6H SUSD6 SV2A TANC2 TAX1BP3 TBC1D10A TBC1D10B TBC1D24 TBCB TCAF1 TCF7L2 TCOF1 TDP1 TEF TGFB3 TGFBR1 THEMIS2 TIMELESS TIMM50 TMEM129 TMEM135 TMEM167A TMEM235 TMEM35A TMEM63B TMEM8B TNKS TNS3 TOM1 TP53 TPCN2 TRAFD1 TRAP1 TRERF1 TRIM23 TRIM25 TRIM6 TRIOBP TRPS1 TSPAN14 TSPYL5 TUBA1A TUBA1C TUBB TUBGCP6 TUT1 TXNDC5 TXNRD1 UBA1 UBAC2 UBE2F UBE2S UBE2V1 UBFD1 UBL5 UBR4 UBXN11 UGCG ULBP1 UNC45B UNKL UQCC6 USB1 USP16 USP2 USPL1 VANGL1 VAPB VASH1 VMAC VPS36 VSTM2L VSTM4 WASHC5 WBP2 WIZ XG YIPF6 YOD1 YWHAH ZBTB40 ZFP3 ZFX ZHX3 ZIC5 ZMYND11 ZNF276 ZNF324 ZNF500 ZNF597 ZNF646 ZNF678 ZNF747 ZNF800 ZNF805 ZNHIT3
Column: 40104_2024_1008_MOESM3_ESM.xlsx-Common_element_UP_UF-EVS-Unnamed_44

Genes (77): ACTB ADGRB2 AHNAK ANKRD13C APP ARF3 ARHGEF10L AXL BTN3A1 C6orf62 CBX5 CD164 CFL1 DEF8 DYRK1A EGLN2 EIF4A2 FOXO1 GANAB GIGYF1 GLI1 GNB1 HOXA9 JCAD LPIN1 MID2 MKLN1 MSH6 MZT2A NKX2-5 NLRP1 NSD2 NSUN4 NUP58 PBX1 PEDS1-UBE2V1 PPIA PSMD4 PSME1 PSME3 RAB27B RAPH1 RCAN1 RER1 RND3 SAP30BP SCD SEC24C SF3B2 SGO1 SLC16A1 SLITRK4 SMO SNX7 SOS1 SPEN SRP9 SRRM1 STK40 STRN STXBP4 SYNGR2 TACC3 TBC1D20 TMCC1 TRPC4AP TUBA1B TUFM UBE2I UGT8 VDAC1 VPS37C VPS51 WASF2 XPO6 YKT6 ZBED1
Column: 40104_2024_1008_MOESM3_ESM.xlsx-Common_element_UP_UF-EVS-Unnamed_45

Genes (273): ADAMTSL2 ADNP ADO AJUBA AKT1 ALDH1A3 ANKRD12 ANLN ANXA4 AP1G1 AP1S1 AP1S2 AP3B1 ARFGEF2 ARHGAP31 ARHGDIA ARNT2 ASPNAT ATP2B4 ATP5MF-PTCD1 ATPAF1 BAIAP3 BAZ1B BBX BCOR BICC1 BNC2 BRD2 BRPF3 CALD1 CAPNS1 CAPRIN1 CBX3 CCDC47 CCND2 CCNG2 CDC50A CDH1 CDK12 CELSR2 CHD9 CHMP1B CHTOP CIZ1 CKAP5 CNOT12 DBI DBNL DCAF12 DDX17 DDX3X DGKD DGKH DMAC2 DPM1 DRAM1 DYNLL2 DYRK3 ECI2 EEF1A2 EEF1D EFNB1 EIF4EBP2 EIF4G1 EIF4G2 ELAVL1 ELOVL4 ELP1 ERLIN2 ETNK1 FAF2 FAM177A1 FAM222B FAT3 FBXL5 FBXW11 FOCAD FSTL4 FUT1 FYN G3BP1 GABBR1 GAN GFAP GIGYF2 GIT2 GMPS GPBP1L1 GPRC5B GSE1 GSTP1 GXYLT1 HIF1A HK1 HNRNPA0 HNRNPDL HNRNPF HNRNPUL1 IDH3A IGF2BP1 IGIP IP6K2 IRF1 JAK1 KDM5B KIF18B KPNB1 LENG8 LNPEP LTBP3 MAN2A2 MAN2C1 MAP2 MAP3K1 MAPK1IP1L MBD3 MEF2D METTL4 MGMT MIER3 MIMS1 MMD MMGT1 MON2 MPPED2 MRPL20 MRPL39 MSRB3 MTSS2 NADSYN1 NCAPD2 NCOA1 NCOA4 NDFIP2 NDST1 NEK3 NIPBL NR4A1 NTRK2 NTRK3 NUFIP2 NWD1 OBSCN ORAI3 OTULIN PACS2 PACSIN2 PAFAH1B1 PCBP1 PCDH9 PCGF2 PDK3 PDP1 PDZD8 PEX13 PHC3 PHF1 PHF13 PHF23 PIGM PIGO PKN2 PLD4 PMS1 PNMA1 PNN POU2F1 PPARG PPCDC PPP1R12A PPP3CA PPP4R3B PRAG1 PRC1 PRCP PRELID1 PRICKLE4 PRKAB2 PROSER1 PRRC2B PTEN PTP4A2 PTPN12 PTPRA PTPRD PURA PURG QSER1 RAB29 RANBP10 RBBP7 RBL1 REST RGSL1 RHBDD3 RLF RMND5A RPL11 RPL5 RPS6 RPS6KA3 RRBP1 RRM2 RTL10 SACS SAMD8 SCAMP3 SCN5A SDHC SEC24A SEPTIN3 SERPINH1 SETD5 SETX SGIP1 SH3BGRL SLC35A1 SLC7A2 SLC9D1 SLFN13 SMARCA4 SMARCD1 SNRPB2 SOX11 SPAG9 SRP68 SRSF5 ST3GAL1 SYDE1 TCAIM TFIP11 TGIF1 THAP11 THUMPD3 TM9SF3 TMBIM6 TMEM70 TMEM91 TNRC6A TOR1AIP1 TPCN1 TPT1 TRIO TRMT1 TSC22D3 TTC3 TTC9 TYMS UBC UGGT1 USP14 USP32 USP36 VCL WDR89 WEE1 XBP1 XPO1 YEATS4 YTHDF1 YWHAQ ZBTB44 ZBTB9 ZDHHC3 ZNF143 ZNF207 ZNF229 ZNF316 ZNF644 ZNF703 ZNF711 ZNF740 ZNRF2
Column: 40104_2024_1008_MOESM3_ESM.xlsx-Common_element_UP_UF-EVS-Unnamed_46

Genes (934): A4GALT AAK1 AAR2 ABCC6 ABCC9 ABHD4 ABL2 ABLIM3 ABR ACACA ACAP2 ACIN1 ACSF3 ACTG1 ACVRL1 ADAMTSL1 ADARB2 ADCK1 ADGRA2 ADGRL1 ADM5 AFAP1 AFG2A AGPAT3 AHNAK AHNAK2 AHRR AIRIM AKAP12 AKAP13 AKT1 ALDH3A2 ALG9 AMOT AMPD2 ANAPC16 ANGEL2 ANGPTL2 ANKFY1 ANKRD33B ANKS4B ANP32E ANTXR1 ANXA6 AP1M1 AP3S2 APC2 APCDD1L APH1B APMAP APOL6 AQP3 AR AREL1 ARF4 ARFGAP2 ARHGAP26 ARID3B ARID5B ARL5B ARMCX3 ARPIN-AP3S2 ARRB1 ARRDC1 ARSB ASPHD2 ATF3 ATG16L1 ATG4B ATP10D ATP2B4 ATP6V1A ATP6V1C1 ATP8B2 ATPAF1 ATXN2L ATXN7L3B AUP1 B3GNT7 B3GNT9 B4GALT1 BAALC BAG5 BAGE BAK1 BBC3 BBS1 BCL11B BCL2L1 BDKRB2 BEAN1 BEND6 BHLHE40 BMERB1 BMP7 BORCS8 BRD3 BRD4 BRK1 BTBD1 BTBD3 BTBD9 BTN2A1 BZW1 C11orf86 C16orf82 C18orf63 C19orf38 C19orf44 C1QTNF6 C1R C1orf226 C1orf56 C2CD2 C2orf68 C6orf89 C7orf33 CACHD1 CACNA1E CALHM5 CARD18 CASK CBFA2T2 CBFB CBL CBX2 CBX5 CBX6 CCDC12 CCDC97 CD274 CD40 CD81 CD8A CD9 CD99L2 CDH1 CDS2 CEACAM21 CEACAM4 CELF2 CEMIP CEP85 CEP85L CERCAM CERS6 CHAC1 CHD1L CHMP7 CHRDL1 CIZ1 CKM CLEC16A CMTR1 CNBP CNNM4 CNOT6 CNP COL6A2 CORO1B CORO1C CPA4 CPSF7 CRABP2 CRAMP1 CRKL CRNKL1 CSDE1 CSF1 CSNK1G1 CSRNP1 CSRP1 CTDSP2 CTPS1 CTSA CTSC CTSS CXADR CXCL12 CYB561D1 CYB5R3 CYBRD1 CYFIP2 CYP20A1 CYTH3 DAO DCAF1 DCAF7 DDA1 DDAH1 DDB1 DDB2 DDIT4 DDX19A DELE1 DENND11 DENND5B DESI1 DESI2 DFFA DGCR2 DHCR24 DHX40 DLX4 DNAJA3 DNAJC11 DNAJC18 DNAJC3 DOCK5 DOLPP1 DPF2 DPYSL2 DTNBP1 DTX3L DVL3 DYNLRB1 DYNLT1 ECM1 EDEM1 EEF1AKMT3 EEF2KMT EFNA1 EGR3 EIF2A EIF4A1 EIF4B ELAC2 ELK1 ELK4 ELMO2 ELMOD1 ELOF1 ELOVL4 ELP3 ELP5 EMILIN3 EMP1 EMP2 ENPP5 ENTPD2 ENTR1 EPB41L1 EPG5 EPHB3 EPS15 ERBB2 ERC1 ERG28 ERLIN1 ERLIN2 ESYT2 ETV6 EXOC7 EXPH5 F9 FAM114A1 FAM167B FAM193A FAM216B FAM53B FAM53C FANCE FASN FAXDC2 FBLN2 FBXL16 FBXO21 FBXO31 FBXO41 FBXO44 FGF1 FGFR1 FIGNL2 FLOT2 FNDC4 FOXRED2 FRA10AC1 FRAS1 FRAT2 FSCN1 FUCA1 FUT6 FXN FXYD5 G6PD GAA GABARAPL1 GALNT16 GANAB GATAD2A GDE1 GEN1 GGA2 GGA3 GGT7 GID4 GIPC3 GLCE GLE1 GLG1 GLI1 GLI2 GLIS2 GLP1R GLS GLYR1 GMEB2 GNB1 GNL3L GNS GOLPH3 GOSR1 GOSR2 GOT1 GRAP GRB10 GREM1 GRIA2 GRIN3A GRIP2 GRK6 GRWD1 GTF3C1 GTPBP2 GUCD1 GYG2 GYS1 H6PD HAPSTR1 HDAC7 HDIP1 HHAT HIF1AN HIPK2 HLA-A HLA-B HLA-C HMGCR HNRNPA1 HNRNPA1L2 HNRNPUL2 HOOK3 HOXA1 HS2ST1 HSBP1L1 HSDL1 HSPA1B HTRA3 HYAL1 HYCC2 ICAM1 IER5 IFI44L IFITM2 IGF1 IGF1R IGF2BP2 IGFBP3 IGFBP4 IGFBP5 IHH IL11RA IL1R1 IL21R INAVA ING5 INHBA INO80 INPPL1 INTS3 IPCEF1 IQCJ-SCHIP1 IQGAP3 IQSEC3 IRGQ ITGA11 ITGB8 JKAMP JMJD1C KCNIP2 KCNQ4 KCTD19 KDM2B KIAA0319L KIAA1671 KIAA1755 KITLG KLF15 KLF3 KLF6 KLHL21 KLHL6 KLHL9 KLK2 KMO KPNA1 KPNA2 KRAS KRT80 KRTAP1-5 KRTAP24-1 LAMP1 LARS2 LCORL LDLR LIFR LIMK1 LOXL2 LPP LRRC19 LRRC32 LRRC58 LSAMP LSM10 LUZP1 LYSMD4 MACC1 MACF1 MAD2L1BP MAGEB4 MAN1A1 MAN2A2 MAP1A MAP1B MAP3K2 MAP3K20 MAP4 MAPK1 MAPK1IP1L MAPK9 MASP1 MAT2A MAVS MBTPS1 MED11 MED13L MED18 MED29 MEGF6 MEOX1 METTL13 METTL16 METTL25B METTL27 MEX3C MFN2 MGLL MGRN1 MIER3 MIIP MMP1 MMP14 MMP24 MOB3C MOCS3 MRC2 MRFAP1 MRPL28 MRPS25 MSH3 MSN MSTO1 MTCH1 MTHFD2 MUC6 MX2 MYBPH MYD88 MYL6 MYLK MYO19 MYOF NAA30 NAB2 NACC1 NAT14 NCAPD2 NCKAP5 NCKAP5L NCMAP NCOA3 NCR3LG1 NDRG4 NECTIN2 NEDD4L NEDD8 NEMP1 NES NF2 NFAM1 NFE2 NFIA NGFR NHERF2 NID1 NINJ1 NIPAL3 NIT2 NKD1 NKRF NLE1 NOB1 NOL4L NOLC1 NONO NOTCH1 NOTCH2 NPC1L1 NR2C2 NRIP3 NSF NT5DC1 NTRK2 NUCB1 NUDCD3 NUP98 NUS1 NUTM2D OAS3 ODAPH ODR4 OPHN1 P4HA3 PACSIN1 PALM PALM2AKAP2 PALS1 PAPPA PAQR8 PARM1 PARP9 PARVA PATL2 PATZ1 PBX2 PCNP PCNX1 PDE1B PDE3A PDE5A PDGFA PDGFRA PDHA1 PDK1 PDK2 PDPR PDXK PEX19 PEX5L PFKFB4 PGAM1 PGAM4 PGPEP1 PHF21A PHF8 PHLDB1 PIGA PIGN PIP4K2C PKM PKN2 PLA2G4F PLCB1 PLCXD1 PLD6 PLEC PLEKHB2 PLEKHG1 PLEKHG6 PLEKHO2 PLOD1 PLPP3 PLXND1 PMM1 PMM2 PMVK PNMA2 PNP PNPO POFUT2 POGZ POLDIP2 POLDIP3 POLR2J3 POPDC1 POTEM PPARD PPFIA1 PPIF PPM1D PPM1H PPP1R12B PPP2R3B PPP2R5B PPP5C PPP6R3 PPT2 PRAF2 PRDM10 PRICKLE2 PRIM2 PRKCD PRPF38A PRPF40B PRR14L PRR5 PRUNE1 PSD3 PSMC1 PSMF1 PSTPIP2 PTBP1 PTBP3 PTCH1 PTDSS2 PTGFR PTPA PTPRD PVR PWP2 PXN PYGB RAB1B RAB21 RAB3B RAI14 RALGPS1 RALGPS2 RAP2A RASA4 RASAL2 RBBP5 RBFOX2 RBM47 RBM8A RBPMS2 RCAN2 RCBTB2 RCN3 RCOR1 RDH13 RELL1 RGS16 RHOA RHOC RHOT1 RICTOR RIGI RIMOC1 RIOK3 RNF123 RNF168 RNF169 RNF182 RNF185 RNF187 RNF207 RNF5 RNGTT RORA RPP14 RPS6KB2 RPTN RREB1 RRP12 RTL6 RTL8A S100PBP SAXO6 SBNO1 SCAMP4 SCHIP1 SCN2B SDC3 SDE2 SEC14L1 SEC14L5 SELENOT SEMA4D SEMA5A SERPINA5 SESN2 SETBP1 SETD1B SETD7 SETX SF3A1 SF3B3 SFRP1 SFXN4 SGCB SH2B3 SH3BGR SH3GLB1 SH3TC2 SHC1 SHC3 SHISA6 SIGIRR SIK2 SIPA1L3 SIRT1 SIRT6 SIX5 SKA1 SKA3 SKI SLC12A2 SLC12A4 SLC13A5 SLC22A12 SLC24A4 SLC25A23 SLC25A26 SLC26A2 SLC27A1 SLC27A4 SLC2A10 SLC35A4 SLC35E2B SLC35F2 SLC35F6 SLC38A1 SLC38A12 SLC38A2 SLC41A1 SLC47A1 SLC48A1 SLC4A8 SLC52A1 SLC68A1 SLC7A8 SLC9A4 SMAD3 SMG6 SMIM3 SMIM7 SMPD4 SND1 SNRPA SNX19 SNX21 SNX27 SORCS2 SORD SOS1 SOX12 SOX6 SP4 SPAG9 SPATS2L SPCS3 SPIN1 SPON1 SPPL3 SPRY2 SPRYD3 SPSB2 SRCIN1 SREBF1 SREK1IP1 SRGAP2 SRRM1 SSBP2 SSH2 SSR1 ST3GAL1 ST3GAL3 STAT1 STAT2 STAT5B STAU1 STC1 STC2 STEAP4 STK25 STK4 STK40 STMN4 STOM STUM STX16 SUB1 SUDS3 SULF1 SUPT4H1 SUV39H1 SYNRG SYS1 SYT11 SZRD1 TAGLN2 TBC1D13 TBC1D16 TBC1D24 TBL1XR1 TCEANC2 TCF4 TCF7L1 TCHP TEAD3 TEC TECPR2 TEF TEX2 TEX261 TGIF2 THAP5 THEM6 THRB THTPA THY1 TIMM17B TIPE1 TLCD2 TLN1 TLN2 TM9SF4 TMBIM1 TMBIM4 TMBIM6 TMEM120A TMEM127 TMEM184B TMEM222 TMEM43 TMEM87B TMEM8B TMOD1 TMPRSS13 TNC TNFAIP2 TNFAIP3 TNK1 TNPO2 TOB2 TOMM40L TOMM5 TP53 TPMT TRAF6 TRAK1 TRAM2 TRAPPC1 TREML2 TRIB3 TRIM25 TRIM66 TRMT44 TRMT5 TRPC4AP TTYH3 TULP4 TVP23B TXNL1 UBE2D4 UBE2H UBE2L6 UBE4A UBE4B UBL4A UBN1 UBQLN4 UBTF UCK1 ULBP3 UPF2 UQCR10 UQCR11 URM1 USB1 USH1G USP19 USP2 UVRAG VANGL1 VCF1 VDR VGLL4 VKORC1 VPS13C VPS45 VPS8 WBP1L WBP2 WDFY1 WDR59 WDR91 WLS WNT5A WWC3 XKR9 XPO7 XRCC6 YIPF6 ZBED1 ZBTB40 ZBTB47 ZBTB49 ZBTB7B ZC2HC1A ZC3HAV1L ZCCHC14 ZFYVE27 ZHX3 ZMIZ1 ZNF140 ZNF154 ZNF181 ZNF212 ZNF248 ZNF302 ZNF322 ZNF331 ZNF343 ZNF394 ZNF395 ZNF419 ZNF43 ZNF551 ZNF562 ZNF652 ZNF662 ZNF689 ZNF737 ZNF772 ZNF780A ZNF783 ZNF814 ZNF844 ZNRF2 ZSWIM1 ZXDC ZYG11B
Column: 40104_2024_1008_MOESM3_ESM.xlsx-Common_element_UP_UF-EVS-Unnamed_48

Genes (64): ABCC5 ABCF2 ACTB ACVR1B AFG3L2 ANKRD52 ARHGEF12 ASXL2 ATG9A ATN1 BCL2L2 BSDC1 C5orf22 CALR CCND1 CD276 CHST3 CLU COPS7B CSNK1D CSNK1E CSNK2A1 DAD1 EHMT1 ELAVL1 ERGIC1 ETF1 FADS1 FNDC3A FSTL1 FUS GPI GPSM1 HNRNPA2B1 IP6K2 ITGA2 ITGA5 KLHDC10 MAZ MMP2 NAV2 NCLN NDEL1 PAFAH1B1 PKD1 POFUT1 POLR2E PPM1F PRKAB2 RAB5B RNF40 RSL1D1 SH3PXD2A SMO SPTLC1 THRAP3 TMEM33 TUB VAMP3 XPNPEP3 ZNF200 ZNF629 ZNF746 ZZEF1
Column: 40104_2024_1008_MOESM3_ESM.xlsx-Common_element_UP_UF-EVS-Unnamed_49

Genes (284): ABCB1 ACLY ACOD1 ACTR1B ACVR2B ADGRL2 AEBP2 AFTPH AKT3 ALYREF ANKRD12 ANKRD46 AP1S1 ARFGAP3 ARFRP1 ARHGDIA ARPC2 ASXL1 ATP2A3 BAZ1A BIRC5 BRD1 BRD9 BRME1 BTG2 C14orf119 CASZ1 CBY1 CC2D1B CCND2 CCR7 CDK5R1 CELF1 CELSR2 CENPB CENPL CFLAR CHD2 CHD7 CHLSN CLCN7 COPE CRAT CROCC CSE1L CUEDC2 CYB561D2 DCAF10 DDX18 DDX53 DENND5A DGKB DGKE DHX9 DIP2A DLG5 DNAJA1 DNAJC5 DOCK9 DUS1L DUSP7 E2F1 E2F2 ECT2 EEF1D EEF2 EFTUD2 EIF1AX EIF4EBP2 EIF4G1 EIF4G2 EMC10 EOGT EPAS1 ERICH1 EZH1 FAM107A FBLN5 FBXL19 FBXO43 FLII FLNA FOXF2 FREM2 FXYD2 GBF1 GCN1 GEMIN6 GIGYF1 GLO1 GOLGA4 GOLGA7 GPATCH2L GPC4 GPCPD1 GSE1 H3C1 H3C2 HCFC1 HDAC3 HES4 HEXIM1 HLA-DRB5 HMGCS1 HNRNPU HOXC11 HPS1 HS3ST1 IBA57 IL10RA INSIG1 IRF2 IRF2BP2 IRS4 ISG20L2 ITM2B KCNC4 KDM2A KDR KICS2 KIF1A KIF1C KIF5A KLHDC3 KLHL29 KMT2D KPNA6 KPNB1 LARP1 LHX3 LMO4 LONP2 LONRF2 LRRC75B LTBP3 MAGED2 MATCAP2 MESD MGA MKS1 MOB3C MOSMO MRI1 MRPS7 MRPS9 MRTO4 MXRA7 MZT1 NAA10 NAA50 NCKIPSD NME4 NME6 NPDC1 NPM1 NR1H2 NREP NRP1 NSD1 NUCLEOLIN NUFIP2 NUP107 NUP214 NYAP2 P4HB PABPC4L PABPN1 PARD3 PCED1A PCMTD1 PCSK1 PER1 PET100 PHF10 PHKA1 PHYKPL PIAS4 PILRB PISD POLR1F PPDPF PPIL2 PPM1G PPP1CC PPP1R8 PRDM2 PRSS1 PTPRF PTPRN QSOX1 RAB3IP RABL6 RACK1 RAF1 RBM20 RBM25 RBM26 RECQL5 RFX7 RGPD8 RIMKLB RIMS4 RMND5A RNF139 RPL27A RPL28 RPL36 RPL6 SAP130 SBF2 SDC1 SF3A3 SFMBT1 SGPL1 SIK3 SIRPA SLC23A2 SLC25A13 SLC25A19 SLC25A28 SLC26A6 SLC39A1 SMG7 SMIM15 SMPD1 SMURF1 SNAI1 SNX17 SOCS3 SON SOX11 SPEN SPG7 SPPL2B SPTBN1 SRPRA SRRM2 SUSD6 SYNE2 TANC1 TAOK1 TAOK2 TBC1D9 TBKBP1 TEAD2 TMEM129 TMEM63A TMPPE TOP6BL TRIM11 TSR1 U2AF2 UBC UBE2D1 UBE2O UBE2Z UBXN4 ULK2 VAMP2 VCL VEGFA WBP1L WDR11 XBP1 XPO1 XYLT2 YARS1 ZBTB10 ZBTB33 ZBTB4 ZBTB5 ZBTB7A ZC3H11A ZFP91 ZIC2 ZNF3 ZNF35 ZNF37A ZNF512B ZNF580 ZNF587 ZNF606 ZNF638 ZNF711
Column: 40104_2024_1008_MOESM3_ESM.xlsx-Common_element_UP_UF-EVS-Unnamed_50

Genes (238): ABCF1 ABHD18 ACER3 ACSL4 ADCY9 ADD2 AGTR1 AJAP1 AMER1 ANKRD33B ANXA5 APIP APOL6 ARHGAP29 ARK2N ARSJ ATP6V1G1 BACH2 BCOR BLTP1 BNC2 BTG3 C11orf98 C1orf50 CA8 CABP4 CADM2 CCDC38 CCDC80 CD55 CDK1 CERCAM CHEK1 CHML CKAP2L CLEC2D CNOT6 COPS8 CPEB2 CREBZF CRK CSDE1 CUL2 CXCL5 CYP4F11 DCLRE1C DDX3X DDX52 DDX55 DGKG DNAJB9 DOK6 DUSP10 DUSP7 DUSP8 EIF2B1 ELF2 EMC7 EOGT ETS2 ETV6 EXOC8 F2RL1 FAM76A FBXL3 FKBP1A FOXL1 FZD5 GDNF GLRX2 GPATCH11 GPR141 GRID1 GRPEL2 GSK3B GTF2A1 GTF2B H3C2 HAUS8 HHIP HIVEP1 HNRNPA0 HNRNPU HOXA11 HPS3 HSPA13 HSPA14 HUWE1 IFNAR1 IGFBP1 ITPKB ITPRIPL1 ITPRIPL2 JAG2 KHSRP KIF3B KLF6 KLF7 KLHL15 KLHL23 KLHL9 LAPTM4A LARP1 LBR LDHA LDLR LEPROT LIN28B LRP6 LRRC63 LYSMD3 MAP3K12 MBNL2 MCAM MDM2 MEAF6 MET MFAP5 MGAT4C MIER1 MLLT3 MMGT1 MOSMO MPEG1 MSI2 MYBL1 MYBPC1 NABP1 NDST1 NRIP1 NTRK3 NUFIP2 NUP50 OCRL OSBP2 PDHX PHACTR2 PHF6 PIK3CG PLEKHA3 PLEKHA6 PMEPA1 POLR1B POT1 POU2F1 POU2F2 PPP1R15B PPP2R5E PRKCD PRKD3 PRR14L PRRC2C RAB11FIP1 RAB3B RANBP1 RBM7 RC3H1 RECK REST RGMB RGS17 RPSA2 RREB1 RSBN1 RSF1 SC5D SCIN SENP3 SGPP2 SIK3 SIX4 SLC24A2 SLC25A27 SLC39A6 SLC46A3 SLC7A11 SLC7A2 SLC8A1 SNRPD3 SNX2 SNX5 SOD2 SP1 SRP72 STOX2 STX7 SULT1B1 SVIP SYP TCERG1 TENT4B TFDP1 TGIF1 THBS1 TM9SF3 TMCO1 TNFSF9 TNPO1 TPD52 TPPP TRAF6 TRIAP1 TRIM2 TRIM4 TRIP10 TRMT112 TRPM6 TTYH3 UHMK1 USP25 USP6NL VEGFA VGLL2 XPOT XRCC3 XRN1 YWHAZ ZBED3 ZBTB20 ZBTB7A ZER1 ZFAND1 ZFP30 ZHX3 ZNF267 ZNF275 ZNF318 ZNF319 ZNF507 ZNF516 ZNF551 ZNF556 ZNF608 ZNF609 ZNF850 ZNHIT6 ZRANB1 ZXDA
Column: 40104_2024_1008_MOESM3_ESM.xlsx-Common_element_UP_UF-EVS-Unnamed_52

Genes (13): CALD1 CDH11 COL12A1 CYP1B1 EDN1 HIF1A IGF2 MBNL1 PDE1C PRKAR1A PTX3 TIMP2 TNFRSF11B
Column: 40104_2024_1008_MOESM3_ESM.xlsx-Common_element_UP_UF-EVS-Unnamed_54

Genes (137): ACTG1 ACTN4 ADM2 AGAP3 ANKRD9 AP1G1 ARCN1 ATF7IP ATP11B ATP11C ATP5F1B BLTP3A BTF3 CACNG8 CAPZB CARS1 CBS CCDC74B CD46 CDC42EP1 CDKN2AIP CEBPG CHST6 CNN3 CNOT3 COX20 CSNK1A1 CSNK2A1 CTC1 DDX39A DGCR8 EEF1A1 EIF4ENIF1 ELOVL1 EML4 FAM120AOS G6PC3 GDPD5 GLMP GRK6 GRPEL1 GTF3C5 H1-2 H1-4 H2BC11 H2BC3 H2BC5 H2BC9 H3-3B H3C15 H3C2 H4C15 HACD1 HMGB1 HNRNPAB HOXA9 HSPA1B IARS1 IMMT IPO13 IRS4 ISOC1 KDM2B KIF1A KMT2C MASTL MCTS1 MGST1 MORF4L2 MRAS MRPL36 MSI2 MT-CO2 MT-CYB MT-ND1 MT-ND4 MTA3 MXRA7 NDE1 NFAT5 NFE2L1 NOM1 NUP98 NXN PCSK7 PHF12 PNPT1 POLR2A POM121 PPIL4 PRKAA1 QKI RAC1 RAP1GAP2 RNF152 RPL18A RPL21 RPL26 RPL27 RPL29 RPL32 RPL35A RPL4 RPS16 RPS19 RPS29 RPS6 SAT1 SEC13 SERBP1 SERF1B SF3A1 SLC12A6 SLC31A1 SLC7A1 SMAD2 SMAP2 SNX5 SRM SRPK1 STK4 SUPT6H TCP1 TMED5 TMEM107 TNRC6A TUBA1B USP10 VPS37B VPS41 YBX3 YIPF6 ZBTB4 ZBTB44 ZBTB8A ZNF431 ZNF567
Column: 40104_2024_1008_MOESM3_ESM.xlsx-Common_element_UP_UF-EVS-Unnamed_57

Genes (123): ANKRD28 ARF6 ASPH BBS10 BCL9L BRD2 BSG CACFD1 CCDC117 CCDC127 CCDC50 CDK1 CEBPD CFL2 CHUK CREBRF CSTF2T DECR2 DENND2A DMD DMWD EDC3 EEF1G EEF2 EIF2AK3 ENC1 ERO1A EXT1 FBXL2 FEM1B FHIP2A GAPVD1 GAS1 GBP4 H2BC17 H3C10 H3C4 H4C13 H4C14 H4C3 HCFC1 HIF1AN HNRNPK IGF2BP1 INTS5 ISL2 KLHL15 LARP1 LRRC3 LUZP1 MBNL1 MCIDAS MEPCE MT-CO1 MT-CO2 MT-ND1 MT-ND4L MT-ND5 MT1E MYO5B NACA NDUFS2 NEK7 NELL2 NKIRAS1 NPAS3 NRSN1 NUDT5 NUP62 PAFAH1B2 PCBP2 PCF11 PGAP4 PLCL2 PLEKHG4 POLE PPP1CA PRKCI PRRC2A PTMS PTPN14 RBM12 RIMOC1 ROR2 RPL36AL RPS23 RPS6KB2 RPUSD4 SAP18 SCN10A SERPINH1 SERTAD2 SF1 SIRT7 SLC20A2 SLC6A9 SMIM14 SYNJ1 TAOK1 TBCEL TET2 TMEM168 TRIM41 TUB TUBB U2AF1 UBB UGT2B11 USP51 VPS51 WBP1L YTHDF3 ZBTB21 ZC3H12A ZEB1 ZFP36L2 ZNF121 ZNF217 ZNF362 ZNF395 ZNF703 ZNF711 ZNF780A
Column: 40104_2024_1008_MOESM3_ESM.xlsx-Common_element_UP_UF-EVS-Unnamed_58

Genes (181): ABCF2 ABHD15 ADAR ADGRF3 ADGRG1 ADH4 ADH5 AFG2A AHNAK2 AKT3 ALDOA ALG9 ALPI ANP32B AOC3 APCDD1 ARL10 BLOC1S6 BUB1 CAD CAMSAP2 CARNMT1 CASP2 CBX6 CCDC6 CCNQ CDC42SE1 CDK3 CFAP65 CPSF2 CREBRF CREBZF CRKL CSTF1 CTNND1 CTTNBP2NL DCP2 DDX11 DGAT2 DNAJC8 EFNA1 EGLN3 EIF3L EN2 ENAH ENOX2 EVC FANCC FTSJ3 GBA2 GDPD5 GID4 GJB1 GNL1 GPR27 GPR75 GRIN2A GRK1 GSPT1 HAL HDGF HDGFL2 HEATR3 HHIPL1 HMOX1 HOXA3 HPCAL1 ITPKB JAML JCAD KANK1 KCTD5 KRAS LUZP1 MGRN1 MIMS1 MIXL1 MLXIP MPDU1 MTRF1L MYH2 NPEPPS NSUN4 NUDCD1 PACSIN2 PAPSS2 PAQR7 PCBD2 PCCB PCDHB11 PDE6B PERP PFAS PHETA2 PIN1 PISD PLA2G2C PNN POLDIP2 POLR1B PPP2R5E PRDX5 PRKAG1 PRP4K PSMD11 PTBP1 PUS3 QPCTL RAB32 RABL2A RABL2B RBMS2 RGMB RNF38 RORA S100A2 SACK1G SCAI SCD SCO1 SDC4 SEMA4F SEPTIN6 SERP1 SERTAD3 SFT2D2 SGK1 SGPL1 SHISA6 SHISA9 SIK1 SLC25A44 SLC35E2B SLFN11 SMIM7 SNX29 SORCS2 SP2 SPTY2D1 SRCIN1 SSU72 STK11 STK11IP TAMALIN TARP TATDN2 TBC1D13 TBC1D25 TBC1D28 TEAD1 TFAP2A TFCP2L1 TFEC TM9SF3 TPI1 TPRKB TRMT5 TRMT6 TVP23C TXLNA UBE4B UBR1 UNC119B USP46 VANGL1 VAV2 WASF1 WASL WDR13 WNT7B WWTR1 XPO4 ZBTB10 ZBTB44 ZC3HAV1L ZNF185 ZNF275 ZNF507 ZNF736 ZNF805 ZXDB
Column: 40104_2024_1008_MOESM3_ESM.xlsx-Common_element_UP_UF-EVS-Unnamed_60

Genes (22): ABCF1 AMER1 ARHGAP11A BLTP1 BTG2 CAV1 CEMIP2 CMTM4 FN3KRP FOLR1 G3BP1 GTF3C4 ICMT ITGA2 LMAN1 RAB1A REEP5 SPPL2A TRMT112 TXNIP YIPF6 ZSCAN25
Column: 40104_2024_1008_MOESM3_ESM.xlsx-Common_element_UP_UF-EVS-Unnamed_61

Genes (634): ABCB8 ABCC1 ABCC8 ABL2 ACP1 ACTB ACVR2B ADAMTS5 ADCY3 ADCY6 ADIPOR1 ADNP2 AEN AGPAT1 AGPAT5 AGRN AHDC1 AHNAK ALDH18A1 ALDH3A2 ALG2 ALS2 AMOT AMOTL1 ANAPC2 ANKH ANKRD12 ANKRD17 ANKRD52 ANP32A ANPEP ANXA6 APAF1 APEX1 APP APPBP2 ARF3 ARGLU1 ARID1A ARIH1 ARL4A ARMC8 ASAH1 ASF1B ASPNAT ATF4 ATIC ATP10D ATP11A ATP6V0E2 ATP8B2 ATP9A ATRIP AXL B2M B4GALNT3 B4GALNT4 BACH1 BAZ2A BBS5 BCL11A BCL7C BCOR BEX3 BIRC6 BLCAP BMF BMP10 BSDC1 C1orf198 C2CD3 CALM1 CALML4 CAPN2 CAST CAVIN1 CBX5 CC2D1B CCAR1 CCDC142 CCDC57 CCND2 CCNI CCNL2 CCT7 CCT8 CDC7 CDH13 CDK13 CDK16 CDKN1C CDS2 CEBPD CENPQ CERCAM CETP CGN CHAC1 CHAMP1 CHCHD2 CHD1 CHORDC1 CHST1 CHUK CKAP5 CKB CLK3 CMIP CMTR2 CNEP1R1 CNIH2 COL19A1 COL6A3 COLGALT1 COPB2 COX15 COX8A CPNE8 CREB3L2 CRIM1 CRTC2 CSRNP3 CTBP1 CTDSP1 CTSA CTSB CUL5 CWC25 CYB5B CYB5R3 CYP2D6 DAG1 DBNL DCLRE1C DDX6 DENND11 DHCR24 DICER1 DIDO1 DIPK1B DIRAS1 DNALI1 DNM2 DPP8 DUS1L DYNLL2 E2F1 E2F3 EDN1 EEF1D EEF2 EFCAB14 EFR3A EFTUD2 EIF4E2 EIF4G1 EIF4G2 EIF4G3 ELK4 ELMO2 EME2 ENTPD4 EPC2 EPRS1 EPS8 ERCC2 ERF ERGIC2 ERGIC3 ERLIN2 ETFRF1 EXOC3 FAM120C FAM135A FAM193B FAM20B FAM20C FAM234B FARSA FAT1 FBXL18 FBXL19 FBXO30 FBXO5 FDXR FEM1C FIGN FKBP10 FKBP9 FLNB FLNC FNBP4 FOXJ2 FOXN2 FTH1 GABRE GALNT15 GANAB GAREM1 GCC1 GCH1 GIGYF1 GJA1 GLI2 GLRX3 GLRX5 GMPPB GNA12 GNAI2 GNB2 GNPDA2 GPI GRAMD2B GRB2 GRWD1 GSR GTPBP2 GXYLT1 GYS1 H4C11 H4C8 HACD2 HARS2 HEATR1 HILPDA HIPK1 HIVEP1 HIVEP2 HK2 HLA-A HMG20A HMG20B HNRNPDL HNRNPK HOXA10 HOXA9 HSPA8 IARS1 IARS2 IER2 IER3 IFNAR2 IFNGR2 IFT122 IGF2BP1 IL21R IL33R INPP4A INPPL1 INSIG1 INSR INTS14 IP6K1 IPMK IPO13 IQCK IRS4 IST1 JOSD1 JUP KCNT1 KDM2A KIF1A KIF1B KLC1 KLHL28 KLK4 KMT2A KMT2C KMT2D KMT2E KPNB1 LAMC1 LARS1 LBR LENG8 LIF LIFR LITAF LMNB2 LPAR1 LRCH3 LRRC41 LRRC4B LRRC8A LRRFIP1 LTBP3 LY6G5B MAFG MAP3K21 MAP4K4 MAPK1 MARCKS MARF1 MATCAP2 MAX MAZ MBNL2 MCL1 MCM3 MCM5 MDM2 MEAF6 MELTF MFAP2 MGST2 MIA3 MICALL1 MIER1 MKI67 MKNK2 MLLT6 MNT MRPL51 MSL1 MT1X MTPAP MYADM MYBL2 MYEF2 NARS1 NBEAL2 NCEH1 NCLN NCOA3 NDUFA8 NECAP1 NEDD1 NEUROD1 NF1 NFATC2IP NFE2L2 NHLRC3 NIBAN2 NIF3L1 NISCH NOP9 NOTCH2 NPDC1 NPLOC4 NR6A1 NRAS NRBP1 NRXN3 NSD3 NUCKS1 NUDT16 NUFIP2 NUP160 ODF2 OGDH OGT OIP5 OSBPL5 OTUB1 OTUD1 OXA1L P3H4 PABPN1 PAFAH1B1 PALM2AKAP2 PANK3 PCDH7 PCID2 PCNX4 PDP2 PDZD8 PGAP2 PGGHG PHF10 PHF14 PHYHIP PHYKPL PILRB PIM3 PITPNA PITPNB PLEKHA2 PLEKHH1 PLEKHJ1 PLPP6 PNKD PNMA2 PNRC2 PODXL2 POFUT2 POGZ POLE3 POLQ POLR1A POT1 PPARA PPIF PPM1A PPM1H PPP1R15B PPP1R3B PPP2R1B PPP3CA PPP3R1 PRC1 PREB PRKAR2A PRKDC PRMT5 PRPF40B PRPF6 PRPF8 PRRC1 PRRC2C PSAP PSMD4 PTP4A1 PTPN1 PTPRJ PTX3 PXDN PYCR1 QTRT2 R3HDM4 RAB11FIP3 RAB11FIP5 RAB2A RAB3B RAB5B RABL6 RAD1 RAD23A RAD51C RALGAPA1 RAPGEF5 RBFOX2 RBM14 RBM4 RBM48 RER1 REV3L RFXAP RGP1 RGS4 RHOB RICTOR RIPK4 RNF103 RNF217 RPAP1 RPL3 RPL37A RPL41 RPLP2 RREB1 RSF1 RTL10 RTN2 RTN3 RTN4 RUFY2 RYBP S100A16 SCAMP2 SCYL1 SEMA4C SEMA7A SESN1 SETD1A SF1 SF3B3 SGSH SH3PXD2A SHB SIAH1 SIGMAR1 SIRT1 SKIC2 SLC12A7 SLC12A8 SLC1A3 SLC20A1 SLC23A2 SLC25A24 SLC35F1 SLC36A1 SLC39A3 SLC5A3 SLC75A1 SLC7A1 SLC7A7 SLC9A6 SLCO3A1 SLFNL1 SLIT2 SMARCAL1 SMG5 SMNDC1 SNAPC4 SNRNP70 SNRPC SNX12 SNX30 SNX6 SP3 SPAG9 SPEN SPIRE1 SPRY4 SPTBN1 SRPRA SRPRB SRRM2 SRSF11 SSH1 SSX2IP ST7L STAT3 STK35 STK38 STRIP1 STX12 STX3 SUCO SURF4 SYBU SYNCRIP TAOK1 TAOK2 TAOK3 TBC1D20 TBC1D2B TBC1D30 TBCB TBCE TBKBP1 TCEAL9 TEAD2 TFAM TGFBR2 TIMP1 TIMP2 TK1 TLNRD1 TM2D3 TM9SF1 TMBIM6 TMED10 TMEM129 TMEM179B TMEM181 TMEM187 TMEM245 TMEM259 TMUB1 TNFRSF11A TNFRSF1A TNFRSF1B TNKS2 TNPO2 TNRC6B TNRC6C TOE1 TOPBP1 TP53BP1 TRABD2A TRAF3 TRAF7 TRIAP1 TRIB1 TRIM11 TRIM28 TRIM71 TRPC4AP TRPM5 TRRAP TTL TTLL4 TTPAL TXNDC11 UBAC2 UBALD2 UFD1 UGGT1 ULK1 UNG USE1 USF3 USP36 USP9X UVSSA VAMP2 VAMP3 VANGL2 VAT1 VCP VEGFA VPS13B VPS26B VPS41 VPS54 WAC WBP1L WBP2 WDR11 WDR27 WDR43 WDR6 WDTC1 WIPI1 XBP1 XPO1 XPO6 YBX3 YWHAG ZBTB18 ZBTB37 ZBTB38 ZC3H12C ZDHHC20 ZDHHC23 ZDHHC24 ZDHHC5 ZFYVE26 ZKSCAN1 ZMIZ2 ZMYM5 ZNF217 ZNF316 ZNF346 ZNF414 ZNF486 ZNF518A ZNF580 ZNF711 ZNF718 ZNF862 ZNFX1
Column: 40104_2024_1008_MOESM3_ESM.xlsx-Common_element_UP_UF-EVS-Unnamed_62

Genes (66): AKT1 AKT2 ARHGAP42 ARK2C BCL2 C14orf93 CCDC6 CCND1 CCND3 CD274 CD44 CIBAR1 CMC4 CPSF3 CRISPLD2 CRTC3 CTIF DDTL DRAXIN EDA2R EZH2 FAM168A HNRNPC IER3 IQSEC2 KLF7 KLHL11 KMT2C MMP2 MORF4L1 MSI2 MT-CO1 NKIRAS2 NRF1 PAQR5 PARP1 PCYOX1 PIANP PRDM2 PROSER3 PRSS16 RANBP2 RNF41 SEC14L1 SLC7A5 SMAD3 SMAP2 SMG5 SMYD1 SRD5A1 TEAD3 THRA TMED4 TMEM167A TMEM88 TOP2A TUBB TUBB2A UMPS USP9X VPS29 VPS37B YIPF6 YKT6 ZEB2 ZFP91
Column: 40104_2024_1008_MOESM3_ESM.xlsx-Common_element_UP_UF-EVS-Unnamed_64

Genes (12): BIRC5 BMI1 CASP2 CNTFR EYA3 FOXJ3 G3BP1 MARCKSL1 NNAT NRCAM SEMA4C TSC22D1
Column: 40104_2024_1008_MOESM3_ESM.xlsx-Common_element_UP_UF-EVS-Unnamed_65

Genes (456): AAR2 AASDHPPT ACE ACLY ACTR2 ACVR1B ACVR2B ADAM22 ADAM9 ADSS2 AGO1 AGPAT3 AGPAT4 AGPS AGRN AHNAK AKAP11 ALKBH5 AMMECR1 ANAPC2 ANK2 ANP32E ANXA11 AP2A1 AP2B1 APEX1 APMAP APOBEC3C APOOL ARF3 ARHGEF9 ARL6IP4 ATG9A ATMIN ATP2A2 ATP2B2 ATP2B4 ATP8A1 ATP9A ATRAID AVL9 B4GALNT4 BAZ2A BCL11B BCL9 BECN1 BHLHE40 BIRC6 BLCAP BLMH BMPR2 BRD9 BRF2 BST2 BTG2 C1QTNF1 C5orf63 C6orf62 CALM3 CAMTA2 CANX CBX5 CCNB1 CCND2 CD164 CD276 CD47 CD59 CDC25B CDK4 CELF1 CELF2 CENPB CEP162 CFL2 CHP1 CHRM3 CLASP1 CLIP2 CLNS1A CLPTM1L CMTR1 CNOT1 CNOT2 COA7 COG7 COL12A1 COL1A1 COL6A1 COL6A2 CPE CRKL CRLF3 CSF3 CTDNEP1 CTNNB1 CTTNBP2 CWC27 CXCL5 CYB5B CYP1B1 D2HGDH DDAH1 DDR1 DDX18 DDX6 DGCR8 DHX33 DIAPH1 DICER1 DIPK1B DLG2 DNAH10 DNAJA4 DNAJB14 DNAJB6 DSP DUSP8 DYNC1LI2 DYRK1B DYRK2 EEF1D EEIG1 EFNA5 EHD2 EIF2AK3 EIF4EBP2 EIF4G1 ELMO2 ELOVL4 EMC10 EMILIN2 ENPP5 ENTPD4 ERF ERMP1 ETNK1 FAM107A FAM13C FAM174C FAM193B FARSA FASTKD5 FAT4 FBXL19 FBXO44 FBXO5 FGF1 FLT1 FRS2 FTL GABPB2 GABRA1 GATAD2B GATM GFPT1 GIGYF1 GLI4 GLYR1 GNA12 GNB1 GNG12 GNG2 GNS GPATCH8 GPR107 GPR137C GRK6 GTF2F2 GUCY1A2 H1-2 H1-5 HACE1 HCN2 HDGF HEXD HEY1 HIVEP2 HLA-DRB1 HLF HNRNPK HNRNPUL1 HPS4 IER2 IFIT1 IFNAR2 IGF1R IGF2BP1 IMPDH1 INPP5F IP6K2 IQGAP1 IRS4 JAM2 KANK4 KAT7 KAT8 KCNH2 KCNK17 KCNV1 KCTD10 KDM2A KDM6B KHNYN KIF1A KIF1B KIF20A KIF5A KMT2A KRABD3 LAMC1 LAMP2 LENG8 LIMA1 LNPEP LNPK LONRF2 LRCH3 LRP8 LRRC4B LSM14B LSM8 LZTS2 MACF1 MAG MANEA MAP1A MAP1B MAP3K9 MARCHF6 MAST4 MCUR1 MED22 MIDN MIGA1 MIGA2 MKLN1 MLEC MOCS3 MON2 MORF4L2 MRFAP1 MRPS16 MSL1 MTRR MYH9 NAA25 NACC1 NACC2 NAP1L1 NAP1L2 NAV1 NCDN NDFIP1 NECTIN1 NEFL NF1 NFE2L1 NFE2L2 NFYC NIPA1 NME1 NNT NOTCH1 NOTCH2 NOTCH3 NRBP1 NRDC NSD1 NSD2 NSUN7 NTMT1 NTRK3 NUFIP2 OAZ1 OAZ2 OLA1 PAFAH1B2 PAX6 PCDH9 PCGF5 PCLAF PDIA6 PEG10 PGM1 PHLDB2 PI4KB PLCD3 PLIN5 PLPPR4 PNISR POLA1 POLR2A POM121C POU2F1 PPIF PPP1R16A PPP1R16B PPP2R5C PPWD1 PREPL PRKAA1 PRRC2A PRRC2B PSENEN PSMF1 PTEN PTOV1 PTPN13 PUDP PWP1 QPCTL QSOX1 RAB11FIP5 RAB14 RAB18 RAB32 RAB40B RABL6 RACK1 RBM14 RBPJ RCN2 RECQL5 REG1B RIOX2 RNF128 RNF141 RNF24 RNPEPL1 RPIA RPL22 RPL9 RPRD1A RPS20 RPS23 RPSA2 S100PBP SCAMP3 SDC4 SDCBP SERINC3 SESN1 SESN3 SETBP1 SETD5 SEZ6 SF3A2 SLC16A10 SLC1A2 SLC22A23 SLC2A13 SLC35A5 SLC39A14 SLC44A1 SLC5A3 SLC6A1 SLC6A6 SLC8A1 SLF1 SLIT2 SMAD2 SMC3 SMIM12 SNX29 SOBP SORT1 SPARC SPART SPCS3 SPEN SPIN1 SPRY4 SRPK2 SRPRA SRRM2 SSRP1 ST14 STK3 STOX2 SYMPK SZRD1 TAF1D TAOK1 TAOK2 TASOR2 TATDN2 TBC1D9 TBCB TCEA2 TENM4 TENT4A TENT5A TERF2IP TICRR TLK1 TMBIM6 TMCO6 TMEM109 TMEM167B TMEM258 TMX4 TNIP2 TNPO1 TOLLIP TRAF5 TRIM28 TRIM44 TRIM65 TRIO TRIOBP TSPYL4 TTC17 TTC31 TUB TUBA1B TXLNA UBA6 UBALD1 UBE2H UBN2 UNC119 URGCP UROS UTP11 UTP6 VPS8 VTI1A WBP1L WDR6 WEE1 WNK1 WSB2 WSCD1 WTAP XPO1 YWHAE YWHAH YWHAZ ZBED6 ZBTB7A ZC3H12C ZCCHC10 ZDHHC18 ZDHHC2 ZFC3H1 ZFHX4 ZNF275 ZNF367 ZNF444 ZNF451 ZNF496 ZNF629 ZNF768 ZNF777 ZXDB
Column: 40104_2024_1008_MOESM3_ESM.xlsx-Common_element_UP_UF-EVS-Unnamed_66

Paper: PMC10993494 (part 5 of 10)
